Paper: PMC12404797
Gene lists read by software from the paper's tables and supplementary files (Rummagene). Names were converted to human gene symbols, whatever the organism studied; row order is not kept.

Column: 10-1055-a-2603-0871.nxml--Gene
Genes (6): GAD1, GRIA1, GRIK2, GRIN1, GRIN2A, GRIN2B

Column: 10-1055-a-2603-0871.nxml--Gene_1
Genes (7): GRIN3A, GRM2, GRM3, GRM5, GRM8, SLC1A1, SLC1A3

Column: 10-1055-a-2603-0871.nxml--Unnamed_0
Genes (13): GAD1, GRIA1, GRIK2, GRIN1, GRIN2A, GRIN2B, GRIN3A, GRM2, GRM3, GRM5, GRM8, SLC1A1, SLC1A3
